Paper: PMC8243014
Source: Rummagene, which extracts columns of genes from supplementary tables. Genes are given as human symbols even where the study used another organism, and not in the table's order.

Column: main.nxml--Q_N
Caption: D1D2D3D4D5D6D7D8D9D10D11D12
Genes (7): ACKR2 CENPX DIO2 DIO3 MAB21L3 UBA7 USE1
